Paper: PMC10307884
Source: Rummagene, which extracts columns of genes from supplementary tables. Genes are given as human symbols even where the study used another organism, and not in the table's order.

Column: 41598_2023_37321_MOESM1_ESM.docx-1-Atoms
Caption: 37% HCl, Ethanol (≥ 95%). The candidate inhibitor "di-imine-SB" (N1Z, N4E)-N1,N4-bis (4(dimethyl-amino)benzylidene)butane1,4-diamine), Supplementary Fig. **S1**  Supplementary Information
Genes (14): C5, C2, BBS9, C3, SUPT20H, NUCLEOLIN, TBL1XR1, POLR3H, C9, C12orf57, C4A, PLAC8, SSNA1, C7
